Paper: PMC10026849
Gene lists read by software from the paper's tables and supplementary files (Rummagene). Names were converted to human gene symbols, whatever the organism studied; row order is not kept.

Column: NIHMS1860004-supplement-4.xlsx-Chemokine_signaling_path_genes-Gene; nihms-1860004.nxml--Gene
Caption: results in a specific gene expression profile (Figures 3D and S4, Tables S2 and **S3**)
Genes (30): PRKACB, MAP2K1, CRK, CXCL12, SOS1, RAC2, GSK3B, PIK3CG, GRK3, CCR5, CCL25, GRK5, ADCY2, WASL, ELMO1, ADCY5, CX3CL1, STAT3, NRAS, FOXO3, ROCK1, GNB1, PTK2, PIK3R5, PARD3, GNB5, GNB4, GNG2, SHC2, RASGRP2

Column: NIHMS1860004-supplement-2.xlsx-tSNE_input_data-Gene_Name
Caption: OPC-like gene expression profile in white matter compared with control (Figures S2C and S2D; **Table S1**)
Genes (111): ACY3, PLPP4, RRAS2, DCN, MYT1, TMEM163, MBP, TNS3, ITPR2, FMNL2, GP1BB, ADAP1, KIF19, TPPP3, PID1, TBC1D9B, RASGRF1, PPP2R3A, PNLIP, RNF122, CACNG4, RPRM, EFHD1, MAL, FYN, ITGB4, SLITRK1, RLBP1, GLRB, PLAAT3, CDV3, CDC42EP2, SAMD4B, PCDH15, TMEM108, DLL3, ASPA, NXPH1, KCNK1, SLC45A3, ELOVL6, TRAK2, LIMS2, MICAL3, MOG, UST, GSN, KIF5A, GJB1, BRINP3, MMP15, SMOC1, SLC12A2, HAPLN2, INF2, MIGA1, NFASC, MYCL, GRIA3, PRR18, CLDN11, STRN, CNKSR3, LYPD6, PLEKHB1, ARSG, CSPG4, NCALD, CHN2, SLCO3A1, PDLIM2, ATRN, ADSS1, DCAF12L1, NDRG1, ENPP6, UGDH, SSH3, C1QL1, CYFIP2, SEMA5A, FAM3C, OPALIN, GRIN3A, CDC37L1, SSTR1, TMEM255B, PPP1R14A, CENPB, NOL3, CARNS1, LHFPL3, RAP2A, MEGF11, SHC4, PDGFRA, SDC3, PIK3R3, APOD, HCN2, INSC, CRYAB, COL1A2, RFTN1, EMID1, CDO1, CHRNA4, FRMD4A, LNX1, TMEM179, BMP4
